Gene lists read by software from the paper's tables and supplementary files (Rummagene). Names were converted to human gene symbols, whatever the organism studied; row order is not kept.

Genes (11): ABCB1, TCF7L2, IL18, CYP3A7, NR1I2, ABCC2, CYP3A5, CYP3A4, SUMO4, IL10, POR
Column: Table1.DOCX-1-Gene

Paper: PMC11458483
